Paper: PMC9923504
Gene lists read by software from the paper's tables and supplementary files (Rummagene). Names were converted to human gene symbols, whatever the organism studied; row order is not kept.

Column: nipt-1-1-nipt-2022-0009.nxml--Molecule
Caption: 60 molecules were found to be overlapping between the GSE47474 dataset (Figure 4 and **Table 1**)  Overlapping Molecules between the GSE47474 dataset and Molecules Associated with IRF7ACADSACKR2ADARCcl2CD69aCREBBPaCSF1CXCL10aDHX58DYNC1H1EFNA5aEMX1EP300aFLT3GBP6HELZ2IFI44IFIT3IFNGaIgtpIL2RGIQSEC1IRF7aINSRKLLy6aMAP3K7MAP3K8aMMP2MX1Mx2NCOA2aNSD2OAS1OAS2OASLOASI2PARP12PARP14PDLIM2PGRaPMAIP1PSEN1aPSMB10PSME1PTGER4PRLRSAD2RTP4SAMSN1SATB1SPP1STAT2aSTAT6aTLR3TLR5TRAF1TUBA1CUBA7USP18✓ Indicates the IRF7-associated molecules identified for each brain region
Genes (55): PGR, NSD2, OASL, PARP12, ACADS, MAP3K7, PSME1, OAS2, MX1, MMP2, TRAF1, STAT6, TUBA1C, PDLIM2, STAT2, ADAR, MAP3K8, IQSEC1, RSAD2, NCOA2, EFNA5, INSR, CREBBP, DYNC1H1, DHX58, SATB1, OAS1, SPP1, GBP6, IRF7, EP300, KL, HELZ2, RTP4, CD69, PTGER4, PSMB10, TLR5, USP18, ACKR2, IL2RG, EMX1, PMAIP1, PARP14, CSF1, UBA7, IFNG, IFI44, PRL, TLR3, PSEN1, SAMSN1, IFIT3, FLT3, CXCL10
